Source: Rummagene, which extracts columns of genes from supplementary tables. Genes are given as human symbols even where the study used another organism, and not in the table's order.

Genes (37): RORC, FOXP3, SRY, HIC2, GRHL2, FOXN3, ZBTB26, GCM1, FOXD1, TEAD1, NKX2-8, ZBTB12, FOXP1, RFX7, FOXO3, TFEB, TEAD3, THAP1, FOXK2, NFATC3, FOXE1, NFATC2, SOX10, FOXC2, SOX4, FOXA3, FOXG1, TEAD4, FOXF2, SOX15, FOXD2, RUNX1, FOXP2, RORB, FOXL1, NFATC1, FOXK1
Column: EMS154463-supplement-Supplementary_table_6.xlsx-Supplemental_Table_6-MotifName
Caption: variant (red font). Notable secondary motif families given in Extended Data Figure 8 and **Supplementary Table 6**

Paper: PMC7614032
